Paper: PMC8069496
Gene lists read by software from the paper's tables and supplementary files (Rummagene). Names were converted to human gene symbols, whatever the organism studied; row order is not kept.

Column: jpm-11-00293.nxml--Gen
Caption: role in interindividual variability in response to these drugs (Table 1, Table 2 and **Table 3**)  Gene polymorphisms involved in toxicity to anti-TNF-α therapies in psoriasis patientsORCTLA4FBXL19IL23RSLC12A8TAP1
Genes (5): SLC12A8, IL23R, FBXL19, CTLA4, TAP1
